Paper: PMC6520377
Source: Rummagene, which extracts columns of genes from supplementary tables. Genes are given as human symbols even where the study used another organism, and not in the table's order.

Column: 41467_2019_10175_MOESM4_ESM.xlsx-Fig_2K-Unnamed_0
Caption: Source Data
Genes (14): ACTA1, ACTN2, CSRP3, FLNC, MYBPC3, MYH7, MYL2, MYL3, MYOZ2, MYPN, TNNC1, TNNI3, TNNT2, TPM1

Column: 41467_2019_10175_MOESM4_ESM.xlsx-Fig_2L-Unnamed_0
Caption: Source Data
Genes (15): ATP1A1, ATP1B1, ATP2A2, CACNA1C, CAMK2A, KCND3, KCNH2, KCNJ12, KCNJ14, KCNJ2, KCNQ1, PLN, RYR2, SCN5A, SLC8A1

Column: 41467_2019_10175_MOESM4_ESM.xlsx-Fig_2M-Unnamed_0
Caption: Source Data
Genes (7): BIN1, JPH2, MTM1, OBSCN, SYPL2, TCAP, TRDN

Column: 41467_2019_10175_MOESM4_ESM.xlsx-Fig_3G-Unnamed_0
Caption: Source Data
Genes (11): CDH2, CTNNA3, CTNNB1, DSC2, DSG2, DSP, GJA1, JUP, KIF5B, MAPRE1, PKP2

Column: 41467_2019_10175_MOESM4_ESM.xlsx-Fig_3L-Unnamed_0
Caption: Source Data
Genes (12): ADCY5, ADCY6, ADRB1, ADRB2, CAMK2D, GNAI1, GNAQ, GNAS, PLN, PRKACA, PRKAR1B, PRKAR2A

Column: 41467_2019_10175_MOESM4_ESM.xlsx-Fig_4F-Unnamed_0
Caption: Source Data
Genes (10): ACTA2, ATXN1, COL1A1, COL3A1, DDR2, FN1, POSTN, TCF21, THY1, VIM
